Source: Rummagene, which extracts columns of genes from supplementary tables. Genes are given as human symbols even where the study used another organism, and not in the table's order.

Genes (14): ATF2, CLOCK, CREBBP, EP300, GTF3C1, KAT2A, KAT2B, KAT5, KAT6A, KAT6B, KAT7, NCOA1, NCOA3, TAF1
Column: NIHMS2204940-supplement-Supplement.pdf-8-Unnamed_0

Genes (17): HDAC1, HDAC10, HDAC11, HDAC2, HDAC3, HDAC4, HDAC5, HDAC6, HDAC7, HDAC8, HDAC9, SIRT1, SIRT2, SIRT3, SIRT4, SIRT5, SIRT6
Column: NIHMS2204940-supplement-Supplement.pdf-8-HDAC3

Paper: PMC13505204
